Gene lists read by software from the paper's tables and supplementary files (Rummagene). Names were converted to human gene symbols, whatever the organism studied; row order is not kept.

Genes (14): SOX10 SOX11 SOX12 SOX13 SOX17 SOX18 SOX30 SOX4 SOX5 SOX6 SOX7 SOX8 SOX9 SRY
Column: fnmol-14-654031.nxml--Gene
Caption: a detailed insight, the presence of 20 SOX genes in human genome was identified (**Table 1**)  Classification of the human SOX genesSRYSOXB1SOXB2SOX4SOX11SOX12(SOX22 is renamed as SOX12)SOX5SOX6SOX13SOX8SOX9SOX10SOX7SOX17SOX18SOX 15(SOX20 is renamed as SOX15)SOX30

Paper: PMC8044450
